Paper: PMC12383888
Source: Rummagene, which extracts columns of genes from supplementary tables. Genes are given as human symbols even where the study used another organism, and not in the table's order.

Column: biology-14-01026.nxml-Table_1-Gene
Genes (5): MC1R OCA2 SLC24A5 SLC45A2 TYR
